Gene lists read by software from the paper's tables and supplementary files (Rummagene). Names were converted to human gene symbols, whatever the organism studied; row order is not kept.

Genes (5): GAPDH, PTGES, PTGES2, PTGES3, PTGS2
Column: pone.0254315.s001.xlsx-Table1_Primers_for_qRT-PCR-S1_Table_Primers
Caption: two separate occasions from at least three independent experiments (primer information is shown in **S1 Table**)  Primers of qRT-PCR.(XLSX)  Click here for additional data file

Paper: PMC8270194
